Source: Rummagene, which extracts columns of genes from supplementary tables. Genes are given as human symbols even where the study used another organism, and not in the table's order.

Genes (5): FGF23 MGP SPP1 TNFRSF11B TNFSF11
Column: cia-12-1819.nxml--Factor
Caption: metabolic and/or inflammatory processes.24 The major factors influencing vascular atherosclerotic calcifications are listed in **Table 1**  Factors influencing vascular atherosclerotic calcificationBPM-2 and BPM-4MGPFetuin-AOPGRANKLOPNFGF23Vitamin DOx-LDL

Paper: PMC5669782
